Paper: PMC9894094
Source: Rummagene, which extracts columns of genes from supplementary tables. Genes are given as human symbols even where the study used another organism, and not in the table's order.

Column: fendo-13-1085408.nxml--UFMylated_protein
Caption: as ASC1, a nuclear receptor co-activator vital for breast cancer development (14, 28) ( **Table 1**)  Well-characterized UFMylation substrates to date. ASC1C53DDRGK1Histone H4MRE11P53RPL26RPN1
Genes (5): DDRGK1, MRE11, RPL26, RPN1, TP53
